Paper: PMC7937322
Gene lists read by software from the paper's tables and supplementary files (Rummagene). Names were converted to human gene symbols, whatever the organism studied; row order is not kept.

Column: 13048_2021_Article_791.nxml--Gene
Caption: samples is almost the same, proved normalized data were qualified. The expression values of **2**  All DEARGs, screened between human ovarian surface epithelia (HOSE) tissues and epithelial ovarian cancer (EOC) tissues with criteria of adjust-p-Value < 0.05 and | log2FoldChange| > 1DNAJB9ST13BIRC5DIRAS3HGSGAPDHVAMP7PEA15CAPN1CAPN2PRKAR1AARSAP4HBVEGFACDKN1BATG2BCXCR4RAB33BGAAHSPA5PRKCDSIRT2CAPNS1CTSDPEX3ATG3RB1EIF4EBP1FKBP1BITGB1HSP90AB1
Genes (31): ARSA, ATG2B, ATG3, BIRC5, CAPN1, CAPN2, CAPNS1, CDKN1B, CTSD, CXCR4, DIRAS3, DNAJB9, EIF4EBP1, FKBP1B, GAA, GAPDH, HGS, HSP90AB1, HSPA5, ITGB1, P4HB, PEA15, PEX3, PRKAR1A, PRKCD, RAB33B, RB1, SIRT2, ST13, VAMP7, VEGFA
